Paper: PMC4830198
Gene lists read by software from the paper's tables and supplementary files (Rummagene). Names were converted to human gene symbols, whatever the organism studied; row order is not kept.

Column: supp_2.2.e66_table_e-1.docx-0-Gene
Caption: Data Supplement
Genes (7): CHRNA2 CHRNA4 CHRNB2 KCNMA1 KCNT1 PNKD PRRT2
